Source: Rummagene, which extracts columns of genes from supplementary tables. Genes are given as human symbols even where the study used another organism, and not in the table's order.

Genes (10): ATP5PF, F10, F11, F12, F2, F3, F5, F7, F8, F9
Column: dddt-13-925.nxml--Formula
Caption: 17 REP-AHAD oral film formulae were prepared by solvent casting technique. As presented in **Table 2**  Box–Behnken experimental design and their observed responsesF1F2F3F4F5F6F7F8F9F10F11F12F13F14F15F16F17

Paper: PMC6432887
